Paper: PMC7330697
Source: Rummagene, which extracts columns of genes from supplementary tables. Genes are given as human symbols even where the study used another organism, and not in the table's order.

Column: jcav11p4917.nxml--Gene_name
Caption: expressed at higher levels in tumor tissues compared to their corresponding non-tumor tissues (Figure **1**)  Expression of DNA damage repair molecules increased by more than 10-foldEXO1XRCC2CDC25ARAD51CHEK1BRIP1SIRT1CDC25C
Genes (8): BRIP1, CDC25A, CDC25C, CHEK1, EXO1, RAD51, SIRT1, XRCC2
